Gene lists read by software from the paper's tables and supplementary files (Rummagene). Names were converted to human gene symbols, whatever the organism studied; row order is not kept.

Genes (71): A3GALT2, AASS, ACAA2, ACACA, ACAT2, ACSS1, AGPS, ALAS1, ALG13, ASPDH, B3GNT5, B4GALNT1, BCAT2, BCO1, CAD, CDO1, CHIA, CS, CTH, CYP11A1, CYP1A1, CYP1A2, CYP2D6, CYP46A1, DHFR, FDFT1, FUT8, GADL1, GALM, GALNTL6, GATM, GCH1, GGT7, GLS2, GLUD2, GLYCTK, GOT1, GPD1L, GPI, GUSB, HAL, HK3, HPRT1, HYAL2, KYAT3, LIPT2, MGAM, MPI, MT-ND1, NEU1, NFS1, NUDT9, OGT, OTC, PAH, PANK1, PAPSS2, PCYT2, PIGA, PIK3C3, PLA2G10, PNPO, POMT1, RFK, SHMT2, SPTLC1, SRD5A3, TAT, TDO2, UGDH, XYLT1
Column: 432_2024_5731_MOESM2_ESM.xlsx-Supplementary_Table_S1-Unnamed_8

Genes (70): ACACB, ACAT1, ACLY, ACP5, ACSS2, ADH1A, ADPRM, ALAS2, ALDH2, ALDH7A1, ALG14, ALPL, ASS1, B3GALNT1, B3GALT1, B3GALT4, B4GALT1, BCAT1, CHIT1, COQ2, CSAD, CYP17A1, CYP2C9, CYP39A1, DDC, DHFR2, DHODH, DOLK, EOGT, G6PD, GAD1, GALK1, GALNT5, GAMT, GGT6, GLS, GLUD1, GOT1L1, GPD1, HADHB, HK1, HYAL1, IDO1, IMPDH1, KL, KYAT1, KYAT3, LIAS, MGAM2, MT-ND2, MTM1, NAT2, NEU3, NTPCR, PANK3, PAPSS1, PDXK, PIGC, PLA2G2D, PLPP1, PMM2, POMT2, QPRT, SELENOI, SHMT1, SPTLC2, SQLE, UGT2A1, UROC1, XYLT2
Column: 432_2024_5731_MOESM2_ESM.xlsx-Supplementary_Table_S1-Unnamed_9

Genes (74): AADAT, ACAA1, ACO2, ACP1, ACSF3, ACSS3, ADH1B, AGXT, ALDH3A2, ALG1, ALPI, ALPL, AMDHD1, AOC3, ASL, B3GALT2, B4GALT2, B4GALT7, BPNT1, CEPT1, CKM, COQ6, CYP2D7, CYP3A4, DGLUCY, DPAGT1, EARS2, GAA, GAD1, GAD2, GALNT17, GALT, GBGT1, GGT1, GLUL, GOT2, GPD2, HADH, HEXA, HK2, HMGCS1, HSD3B7, IDO2, IL4I1, IMPDH2, KYAT1, LIPT1, LSS, MDH1, MT-ND3, MTHFD1L, MTMR1, MTR, NAPRT, NAT1, NEU4, NUDT5, PANK2, PDHA2, PDXP, PGLS, PIGH, PLA2G2E, PLPP3, PMM1, POFUT1, POMGNT1, SPAM1, SPTLC3, ST3GAL2, STS, UGT2A1, UGT2A3, UMPS
Column: 432_2024_5731_MOESM2_ESM.xlsx-Supplementary_Table_S1-Unnamed_10

Genes (74): A4GALT, ACAA2, ACO1, ACP2, ACSM1, ADH1C, AFMID, ALDH1B1, ALG2, ALG5, ALPI, ALPP, AOC2, ARG2, B3GALT5, B3GALT6, B4GALT1, B4GALT3, BCKDHA, BPNT2, CBS, CH25H, CKMT1A, CMPK1, COQ3, CPS1, CTH, CYP1B1, CYP2A6, CYP2D6, CYP51A1, DDO, DHTKD1, EPRS1, FTCD, GAD2, GADL1, GALE, GALNT11, GANC, GGT5, GMPPB, GMPS, GPAM, GRHPR, H6PD, HADHA, HEXB, HKDC1, HMGCS2, HYAL4, IL4I1, KDSR, MCAT, MDH2, MT-ND4, MTHFD1, MTMR2, NEU2, PCYT1B, PDHA1, PGM1, PHOSPHO2, PIGP, PLA2G3, PLPP2, PNP, POFUT2, PPCS, ST3GAL1, SULT2B1, TAT, UGT2A3, UGT2B17
Column: 432_2024_5731_MOESM2_ESM.xlsx-Supplementary_Table_S1-Unnamed_11

Genes (76): ADH7, ALAD, ALDH7A1, ALG11, ALG13, ALPG, ALPP, AOX1, ARG1, B3GAT3, B3GNT2, B4GALT2, BCKDHB, CA13, CBS, CD101, CERS1, CKMT2, CMPK2, CNDP1, COQ5, CS, CSAD, CYP21A2, CYP2A7, CYP2C9, CYP7B1, DDO, DLD, DLST, ECHS1, EHHADH, FASN, FLAD1, FUT1, GALNT12, GCK, GGCT, GLA, GLB1, GLYCTK, GMPPA, GPAT2, GSTA5, HADHB, HDC, HMGCR, HYAL3, IDH1, IL4I1, KMO, MAOB, MFNG, MT-ND4L, MTHFD2, MTMR3, NAGK, NMRK1, PCYT1A, PDHB, PGD, PGM2, PIGQ, PLA2G2F, PPCDC, SCLY, SELENOI, SI, SRR, ST8SIA5, SUOX, TM7SF2, TPMT, UGP2, UGT2B11, UGT2B17
Column: 432_2024_5731_MOESM2_ESM.xlsx-Supplementary_Table_S1-Unnamed_12

Genes (75): ACO2, ADH4, ADO, ALDH9A1, ALG14, ALG3, ALPG, AMDHD2, AOC1, ASRGL1, B3GALT5, B4GALT3, BHMT, CA1, CARNS1, CERS2, CHAC1, CHPT1, CHST6, CKB, COQ7, CSGALNACT1, CYP3A4, CYP7A1, DAO, DBT, DHFR, DLAT, DLD, ECHS1, ENPP1, EXTL2, FUT2, GALNT13, GMDS, GPAT4, GPI, GSTA2, GUSB, HADH, HEXA, HMBS, HPD, HSD3B1, IDH2, IGSF3, KYNU, LBR, LFNG, MAOA, MECR, MT-ND5, MTHFD2L, MTMR4, MVK, NME6, NMRK2, NOS1, OXSM, PAH, PDHA2, PGAM1, PGM1, PIGY, PLA2G12A, PRPS1L1, PSAT1, RPE, SQOR, ST3GAL5, TXNRD1, UGP2, UGT2B11, UGT2B28, XDH
Column: 432_2024_5731_MOESM2_ESM.xlsx-Supplementary_Table_S1-Unnamed_13

Genes (69): ACADS, ACO1, ACP1, ADH5, AKR1B1, ALDH2, ALDH3B1, ALG9, ASNS, B4GALT4, BHMT2, CA6, CBR4, CEPT1, CERS4, CHAC2, CKMT1B, CNDP2, CSGALNACT2, CYP27A1, DHFR2, DLD, DPM1, DPM2, ENPP1, ENPP3, ETHE1, EXTL3, FMO1, FUT3, GALNT14, GCDH, GFUS, GNPDA1, GPAT3, GSTA4, HAAO, HADHA, HEXA, HEXB, HGD, HSD3B2, IDH3B, IDS, ITPA, MSMO1, MT-ND6, MTMR8, NME7, NOS2, NQO1, NT5C2, PDHA1, PFKM, PGAM2, PGM2, PLA2G12B, PMVK, PPT1, PRPS2, RFNG, RPEL1, SHMT2, ST3GAL3, ST8SIA1, TXNRD3, UGT1A6, UGT2B28, UROS
Column: 432_2024_5731_MOESM2_ESM.xlsx-Supplementary_Table_S1-Unnamed_14

Genes (71): ABAT, ACADS, ACAT2, ACMSD, ACSM1, ADH1A, ADH6, AGPAT1, AKR1B10, ALDH3A2, ALDH3B2, ALG12, AZIN2, B3GAT1, B3GNT7, B4GALT1, BLVRB, CA7, CERS3, CES1, CHSY3, COASY, CYP8B1, DPM2, EHHADH, ENPP3, EXTL1, FMO2, FPGS, FPGT, GALNT16, GGCX, GNPDA2, GSTO2, GSTZ1, HADHA, HEXB, HEXD, HK3, HSD17B8, IDH3G, IDUA, MPST, MTMR6, MTR, MVD, NDUFS1, NIT2, NME2, NOS3, NSDHL, NT5C1A, OPLAH, PDHB, PEDS1, PFKP, PGAM4, PIGL, PLA2G1B, PPT2, PRPS1, SHMT1, SLC33A1, SRD5A1, ST3GAL3, TKT, TPK1, TXNRD2, UGT1A4, UGT1A6, UROD
Column: 432_2024_5731_MOESM2_ESM.xlsx-Supplementary_Table_S1-Unnamed_15

Genes (71): AASDHPPT, ACADM, ACAT1, ACOX3, ACSM2A, ADH1B, AGMAT, AGPAT2, AK7, AKR1B15, AKR1D1, ALDH1B1, ALDH3A1, ALDH8A1, ARSB, B3GAT2, B4GALT2, BPGM, CA12, CERS6, CES2, CHST1, CHSY1, CPOX, DHRS3, DLAT, DPM3, ECHS1, EHHADH, ELOVL1, EXT1, FAH, FCSK, FMO5, GALNT15, GART, GBA3, GCLC, GGH, GLS2, GPT2, GSTM4, HK1, HK3, HSD17B7, HTD2, IDH3A, IDI1, INMT, MAN2C1, MAT2B, MTMR7, NAGA, NDUFS2, NME4, NT5C1B, PEDS1-UBE2V1, PFKL, PIGW, PLA2G5, PPAT, SMOX, SRD5A2, ST3GAL4, ST6GALNAC3, STT3A, TKTL2, TST, UGT1A1, UGT1A4, VKORC1
Column: 432_2024_5731_MOESM2_ESM.xlsx-Supplementary_Table_S1-Unnamed_16

Genes (70): ACOX1, ACOX3, ACSM4, ADH1C, AGPAT3, AK4, AKR1A1, AKR1C4, ALDH7A1, ALG1, AOC3, ATIC, B4GALNT2, B4GALT3, CA5B, CERS5, CHPF, CHST10, DHRS4, DHTKD1, EBP, ECHS1, ELOVL2, ENOSF1, EXT2, FBP1, FMO3, FUT1, GALNT18, GART, GCLM, GLS, GOT1, GPLD1, GPT, GSTT2, GYS2, HK1, HK2, HPSE, IDI2, IVD, MAN2B1, MAT1A, MCEE, MECR, MTMR14, NDUFS3, NME1, NT5C, ODC1, OGDHL, PAPSS2, PHGDH, PLA2G10, PLA2G2A, PPOX, PTS, SELENBP1, SRD5A3, ST3GAL3, ST6GALNAC4, STT3B, TKTL1, TYR, UGT1A1, UGT1A3, UGT2A1, VKORC1L1, VNN1
Column: 432_2024_5731_MOESM2_ESM.xlsx-Supplementary_Table_S1-Unnamed_17

Genes (69): ABO, ACADSB, ACOX1, ACSM5, ADH7, AGPAT4, AGXT, AK5, AKR1C2, ALDH9A1, ALG2, AOC2, ASAH1, CA14, CHPF2, CHST2, DHCR24, DHRS4L2, DLST, ELOVL3, FBP2, FDPS, FECH, FMO4, FTCD, FUT2, FUT9, GALNTL5, GLUL, GOT1L1, GSS, GSTT1, GYS1, HADH, HADHA, HK2, HK3, HKDC1, HPD, HPSE2, MAN2B2, MAT2A, NDST1, NDUFS4, NME3, NT5M, OGDH, OLAH, PAPSS1, PCCA, PFAS, PI4KA, PIGM, PLA2G2C, PLA2G2D, PSAT1, RPN1, SLC27A5, SPR, SRM, ST6GAL1, ST6GALNAC5, TALDO1, TH, TKFC, UGT1A3, UGT2A3, UGT2B10, VNN2
Column: 432_2024_5731_MOESM2_ESM.xlsx-Supplementary_Table_S1-Unnamed_18

Genes (69): ABO, ACAD8, ACADS, ACAT2, ACSL6, ACSM3, ADH4, AGPAT5, AGXT2, AK2, AKR1B1, AKR1C3, ALDH2, ALDOC, ALG11, AMACR, AMD1, ASAH2, ASPA, B4GALT1, BCAT2, CA9, CHST4, COX10, CYP2C19, DCT, DHRS9, DLD, DLST, DSE, EHHADH, ELOVL4, FUT4, GALNT10, GCK, GGPS1, GGT7, GK2, GLUD2, GOT2, GSTM3, GYG1, HK1, HKDC1, LAP3, MANBA, MTFMT, NDST2, NDUFS5, NME1-NME2, NT5C1B-RDH14, PAICS, PCCB, PI4KB, PIGX, PLA2G2E, PLA2G4E, PSPH, RPIA, RPN2, SC5D, SEPHS2, SGSH, SMS, ST6GAL2, ST6GALNAC6, UGT1A9, UGT2B10, UGT2B17
Column: 432_2024_5731_MOESM2_ESM.xlsx-Supplementary_Table_S1-Unnamed_19

Genes (69): ACADM, ACAT1, ACER2, ACOX2, ACSL4, ACSM2B, ADH6, ADSL, AK1, AK9, AKR1B10, ALDH3A2, ALDOA, ALG3, AMD1, AMT, ANPEP, ASS1, B4GALT2, BCAT1, CA3, COX15, CYP11B1, CYP2B6, DAD1, DERA, DHCR7, DHTKD1, DLD, DSEL, ECHS1, ELOVL5, ENGASE, G6PC1, GALNT2, GCAT, GCDH, GFPT2, GGT6, GK, GLB1, GLUD1, GYG2, HADHA, HGSNAT, HK2, HNMT, LCLAT1, MGAT5B, MGST1, MMUT, NDST3, NDUFS6, NT5DC4, PDSS1, PI4K2A, PIGV, PLA2G3, PLA2G4A, RDH8, SEPHS1, SRM, ST3GAL1, ST3GAL3, TAT, TYRP1, UGT1A9, UGT2B11, UGT2B7
Column: 432_2024_5731_MOESM2_ESM.xlsx-Supplementary_Table_S1-Unnamed_20

Genes (69): ACADL, ACER1, ACSL1, ACSM6, ADH5, AK8, AKR1B15, ALAS1, ALDH1B1, ALDOB, ALG9, AOC1, ASL, ATIC, B3GLCT, B4GALT3, BCKDHA, CA5A, CHST11, CPS1, CYP11B2, CYP3A5, DDC, DDOST, DPYD, EHHADH, ELOVL6, ENTPD3, FUCA1, G6PC2, GALNT3, GBE1, GFPT1, GGT1, GPAM, GSTA5, HADHA, HAO2, HEXA, HIBCH, HKDC1, HSD17B4, HYKK, IL4I1, JMJD7-PLA2G4B, LIPA, MAOB, MBOAT1, MGST3, MMAB, MTR, NAGLU, NDST4, NDUFS7, NT5E, PDSS2, PI4K2B, PIGN, PLA2G2F, POMGNT2, PSTK, RBKS, RDH10, SMS, ST3GAL2, SUCLG1, UGT1A10, UGT2B28, UGT2B7
Column: 432_2024_5731_MOESM2_ESM.xlsx-Supplementary_Table_S1-Unnamed_21

Genes (69): ACACA, ACADSB, ACER3, ACSL5, ADSS1, AKR1A1, AKR1D1, ALAS2, ALDH7A1, ALG12, APRT, B3GALNT2, B4GALT4, BCKDHB, CA8, CBR1, CEL, CHST12, DBH, DHDDS, DPYS, ECHS1, EHHADH, ELOVL7, ENTPD8, FUCA2, G6PC3, GALNS, GALNT1, GGT5, GLCE, GNPNAT1, GOT1, GPAT2, GSTA2, GSTA5, GSTM1, HAO1, HEXB, HMOX1, HPD, L2HGDH, MAGT1, MAOA, MBOAT2, MTAP, NDUFS8, NMNAT3, PFKM, PGM1, PHYKPL, PIGB, PLA2G12A, PLA2G4B, POGLUT1, PYGL, RDH11, SACM1L, SCP2, SEPSECS, SMOX, ST8SIA1, SUCLG2, THTPA, TPI1, TYMS, UGT1A10, UGT1A6, UGT1A8
Column: 432_2024_5731_MOESM2_ESM.xlsx-Supplementary_Table_S1-Unnamed_22

Genes (66): ACACB, ACADVL, ACOT8, ACSL3, ADSS2, AGA, AKR1C3, AKR1C4, ALDH1L1, ALDH2, ALDH3B1, ALDH9A1, ALG6, BAAT, CA2, CAT, CHST13, DBT, DEGS1, ECHS1, ENTPD1, FUT9, GAD1, GALNT6, GAPDH, GLB1, GNPAT, GOT1L1, GPAT4, GSTA2, GSTA4, GSTM5, GXYLT1, HADH, HMOX2, HS2ST1, HSD17B12, INPP5F, LACC1, MAOB, MARS1, MIF, NDUFV1, NMNAT1, NT5C2, NUS1, PFKP, PGM2, PGM3, PIGO, PIPOX, PKM, PLA2G12B, PLA2G4C, PNMT, POMK, PYGM, RDH12, SOAT2, SUCLA2, TRNP1, TUSC3, UGT1A4, UGT1A5, UGT1A8, UPB1
Column: 432_2024_5731_MOESM2_ESM.xlsx-Supplementary_Table_S1-Unnamed_23

Genes (65): ACSBG1, ADPRM, ADSL, ALDH1L2, ALDH3A2, ALDH3B1, ALDH3B2, ALG8, BAAT, BLVRA, CA4, CAMKMT, CANT1, CHST3, COMT, CRPPA, DEGS2, FNTA, FUT4, GAD2, GADL1, GALK2, GALNT4, GAPDHS, GBA1, GCDH, GLDC, GNS, GOT2, GPAT3, GRHPR, GSTA4, GSTO2, GXYLT2, HACD2, HADH, HS6ST1, HSD11B1, HSD17B10, LCT, MAOA, MARS2, MGST2, MLYCD, MRI1, NDUFV2, NMNAT2, NT5C1A, OSTC, PFKL, PIGF, PIP5K1C, PKLR, PLA2G1B, PLA2G4D, PRPS1L1, PYGB, QDPR, RDH13, SDHA, SOAT1, SRI, UGT1A1, UGT1A5, UGT2B15
Column: 432_2024_5731_MOESM2_ESM.xlsx-Supplementary_Table_S1-Unnamed_24

Genes (60): ABAT, ACAA1, ACACA, ACAT2, ACSBG2, ACSL6, AGL, AGPAT1, ALDH1B1, ALDH3A1, ALDH3B2, ALG10, AMT, AOC3, APIP, ASPNAT, BLVRB, CHST7, CSAD, CYP2R1, ENPP1, ENTPD4, FBP1, FKTN, FNTB, FUT5, GALNT9, GBA2, GPT2, GSTA1, GSTM4, GSTO2, HACD1, HEXA, HS6ST2, HSD11B1L, KMT2A, LALBA, LRTOMT, MTHFR, NDUFV3, NT5C1B, PCBD2, PGK2, PGP, PIGG, PIP5K1A, PLA2G4F, PLA2G5, PLPP1, PRPS2, RDH16, SDHB, SGMS1, TMEM258, UAP1, UGT1A3, UGT1A7, UGT2B15, XXYLT1
Column: 432_2024_5731_MOESM2_ESM.xlsx-Supplementary_Table_S1-Unnamed_25

Genes (59): ACAA2, ACACB, ACAT1, ACSL4, AGPAT2, AGXT, ALDH2, ALDH3A1, ALDH5A1, ALDH7A1, ALG10B, AMY1C, AOC2, B4GALT1, CARNS1, CHST15, CHURC1-FNTB, COLGALT1, CYP27B1, ENOPH1, ENPP3, ENTPD5, FBP2, FKRP, FUT6, GALNT7, GCSH, GPAA1, GPT, GSTM2, GSTM4, GSTT2, HACD4, HEXB, HS6ST3, HSD11B2, KMT2D, MAN1B1, MAOB, MTHFS, NDUFA1, NT5C, PCBD1, PCCA, PGK1, PIP5K1B, PLA2G2A, PLA2G6, PLPP3, PRPS1, RIMKLB, SDHC, SDR16C5, SGMS2, UAP1L1, UGT1A7, UGT2A1, UGT2B10, UGT2B4
Column: 432_2024_5731_MOESM2_ESM.xlsx-Supplementary_Table_S1-Unnamed_26

Genes (57): ACSL1, ACYP2, ADI1, AGPAT3, AKR1C1, ALDH3A2, ALDH9A1, AMY2A, B4GALT2, CARNMT1, COLGALT2, CYP24A1, DPYD, ENTPD6, FUT7, GALNT8, GLDC, GLUL, GNE, GSTA3, GSTT1, GSTT2, HACD3, HADHB, HMGCS1, HS3ST1, HSD17B6, KMT2C, KYAT3, MAN1A2, MAOA, NAGS, NDUFA2, NT5M, NUDT12, PAH, PCCB, PFKFB1, PGAM1, PIGK, PIP5KL1, PLA2G2C, PLB1, PLPP2, RCE1, RGN, RIMKLA, RXYLT1, SDHD, SMPD1, ST20-MTHFS, STT3A, UGT1A9, UGT2A2, UGT2A3, UGT2B4, UST
Column: 432_2024_5731_MOESM2_ESM.xlsx-Supplementary_Table_S1-Unnamed_27

Genes (55): ACSL5, ACY1, ACYP1, AGPAT4, ALDH1B1, AMT, AMY1A, AOC3, B4GAT1, CHST14, CNDP1, CNDP2, CYP7B1, DPYS, ECHDC1, ENPP1, FH, FOLH1, GLA, GSTM3, GSTO1, GSTT1, GUSB, HMGCS2, HS3ST2, IDNK, KMT2B, KYAT1, LPIN1, LRAT, MAN1C1, NDUFA3, NT5C1B-RDH14, NUDT13, OCRL, PCCA, PFKFB2, PGAM2, PIGS, PLA2G4E, PLAAT3, PLOD3, POC1B-GALNT4, RENBP, SHMT2, SMPD2, ST3GAL6, STT3B, TAT, TECR, TH, UGT2A2, UGT2B17, UGT2B7, ZMPSTE24
Column: 432_2024_5731_MOESM2_ESM.xlsx-Supplementary_Table_S1-Unnamed_28

Genes (53): AADAT, ABHD14A-ACY1, ACOT4, ACSL3, AGPAT5, AKR1B1, ALDH2, AMY2B, AOC2, ASPA, C1GALT1, CNDP1, CNDP2, COXFA4, DGAT1, DLD, ENPP3, GLYCTK, GSTM3, GSTT2B, HMGCL, HS3ST3B1, ICMT, IL4I1, INPP5B, KL, KMT2E, LARGE1, LPIN3, MAN1A1, MCEE, MDH1, MGST1, NADSYN1, NANS, NT5DC4, PCCB, PFKFB3, PGAM4, PIGT, PLA2G4A, PLAAT2, POMT1, RPN1, SHMT1, SMPD3, ST8SIA1, SULT1E1, TPH2, UGDH, UGT1A10, UGT2B11, UPB1
Column: 432_2024_5731_MOESM2_ESM.xlsx-Supplementary_Table_S1-Unnamed_29

Genes (54): A4GALT, ACOT2, ACSBG1, AKR1B10, ALDH3A2, ALDH3B1, ALDOC, ALOX15, AMY1B, ASMTL, AWAT2, C1GALT1C1, CARNS1, COXFA4L2, EARS2, ENO3, FADS2, GAD1, GCSH, GLDC, GNMT, GSTP1, HIBCH, HMGCLL1, HS3ST3A1, HSD17B1, INPP5E, JMJD7-PLA2G4B, LARGE2, LCLAT1, LPIN2, MCEE, MDH2, MGAT1, MGST1, MGST3, MIOX, MMUT, NAMPT, NANP, NT5E, PCYOX1, PFKFB4, PIGU, POMT2, PTGS1, RPN2, SETD1B, SMPD4, TPH1, TPH2, UGP2, UGT1A8, UGT2B28
Column: 432_2024_5731_MOESM2_ESM.xlsx-Supplementary_Table_S1-Unnamed_30

Genes (51): ACOT1, ACOX3, ACSBG2, AKR1A1, AKR1B15, ALDH1B1, ALDH3B2, ALDOA, AMT, B3GALNT1, C1GALT1C1L, CD38, CYP1A2, DAD1, DAO, DNMT1, ENO2, ENPP7, EPRS1, GAD2, GALNTL6, GSTK1, GSTM1, HADHA, HS3ST5, HSD17B2, MAN2A1, MBOAT1, MGST3, MMUT, MOCS1, NDUFA5, NPL, NUDT2, OXCT1, PC, PGAP1, PLA2G4B, PLPP5, PNP, PNPLA4, PTGS2, SAT2, SETD1A, SUCLG1, SYNJ1, TIGAR, TPH1, TREH, UGT1A5, UGT1A6
Column: 432_2024_5731_MOESM2_ESM.xlsx-Supplementary_Table_S1-Unnamed_31

Genes (51): ABAT, ACOT7, ACOX1, AGXT2, ALDH3A1, ALDH7A1, ALDOB, B3GNT2, BST1, CERK, CMAS, CPT1A, CRYL1, CTPS1, CYP2C8, DDC, DDOST, DLD, DNMT3A, EHHADH, ENO1, GALNT5, GCNT1, GSTM1, GSTM5, HIBCH, HPGDS, HSD17B6, KHK, LACC1, MAN2A2, MBOAT2, MOCS2, MPPE1, NDUFA6, OXCT2, PCK1, PFKM, PGM1, PLA2G4C, PLPP4, PTGES, QRSL1, RGN, RPE65, SAT1, SETD7, SUCLG2, SYNJ2, UGT1A4, UGT2B15
Column: 432_2024_5731_MOESM2_ESM.xlsx-Supplementary_Table_S1-Unnamed_32

Genes (50): AACS, ACAA1, ADH1A, ALDH2, ALDH5A1, ALDH9A1, B3GNT3, CPT1B, CTPS2, CX3CR1, CYB5R1, CYP2C9, DGKZ, DNMT3B, ECHS1, ENO4, EPHX1, FBP1, GALNT17, GATB, GATM, GCNT3, GCSH, GPHN, GSTM5, HIBADH, HPRT1, HSD17B7, MAGT1, MAOB, MGAT2, MGST2, NDUFA7, PCK2, PFKP, PGM2, PIGZ, PIK3CA, PLA2G4D, PLPP1, PRDM9, PTGES2, RDH5, RPE, SIRT1, SORD, SUCLA2, THEM4, UGT1A1, UGT1A7
Column: 432_2024_5731_MOESM2_ESM.xlsx-Supplementary_Table_S1-Unnamed_33

Genes (46): ACADS, ACOT12, ADH1B, AHCYL2, AKR1B1, ALDH3A2, ALDH6A1, AOX1, B3GNT4, BDH1, CPT1C, CYB5R3, CYP2B6, CYP2C19, DGKD, FBP2, GALNT11, GAMT, GATC, GCNT4, GLUD2, GSTA1, HEXA, HK3, HSD17B8, HYI, IMPDH1, MAOA, MGST2, MOCOS, NDUFA8, PDHA2, PFKL, PIK3CD, PKM, PLA2G4F, PLPP3, PRDM7, PTGES3, RPEL1, SIRT2, THEM5, TUSC3, UCK1, UGT1A3, UGT2B4
Column: 432_2024_5731_MOESM2_ESM.xlsx-Supplementary_Table_S1-Unnamed_34

Genes (43): ACOX3, ADH1C, AHCYL1, AKR1B10, ALDH1A2, ALDH1B1, ALDH2, ASH1L, CBR1, CHDH, CPT2, CYB5R2, CYP2J2, DGKI, GALNT12, GCNT2, GLUD1, GLYCTK, GSTA1, GSTM2, HEXB, HK1, HSD17B12, IMPDH2, LDHAL6A, MGAM, NDUFA9, NOS1, OSTC, PDHA1, PFKM, PIK3CB, PKLR, PLA2G6, PLPP2, QARS1, SIRT3, ST3GAL1, SULT2A1, UCK2, UGT2A2, UGT2B10, XYLB
Column: 432_2024_5731_MOESM2_ESM.xlsx-Supplementary_Table_S1-Unnamed_35

Genes (42): AARS2, ACOX1, ADH7, AHCY, AKR1B1, AKR1B15, ALDH1A1, ALDH3A2, ALDH4A1, ALDH7A1, CBR3, CYB5R5, CYP1A2, CYP2E1, DGKA, DHRS11, ECI1, FUT8, GALNT13, GSTA3, GSTM2, GUSB, HK2, HOGA1, LDHAL6B, LPIN1, MGAM2, NDUFA10, NME6, NOS2, PDHA2, PDHB, PFKP, PIK3CG, PLB1, SGPP1, SIRT4, SMYD2, ST3GAL2, TMEM258, UCKL1, UGT1A9
Column: 432_2024_5731_MOESM2_ESM.xlsx-Supplementary_Table_S1-Unnamed_36

Genes (42): AARS1, ADH4, AFMID, AKR1B10, ALDH1A3, ALDH1B1, ALDH9A1, ALDOC, BCAT2, BHMT, CYB5R4, CYP1A1, CYP2A6, CYP3A4, DGKE, DLAT, DOLPP1, ECI2, GAA, GALNT14, GLUL, GSTA3, GSTO1, HEXD, HKDC1, LDHA, LPIN3, MLYCD, NDUFAB1, NME7, NOS3, NT5C2, PDHA1, PFKL, PLAAT3, PRXL2B, PTEN, SGPP2, SIRT5, SMYD3, ST6GALNAC1, UGT2B7
Column: 432_2024_5731_MOESM2_ESM.xlsx-Supplementary_Table_S1-Unnamed_37

Genes (38): ADH5, AKR1B15, ALDH6A1, ALDH7A1, ALDOA, ARG2, BCAT1, CAD, CDA, CYP1A2, CYP26A1, CYP2A7, CYP2U1, DARS1, DGKB, DMGDH, GALNT16, GANC, GCK, GSTO1, GSTT2B, HPGD, INPP5D, LDHB, LPIN2, MGAT4C, MOGS, NDUFA11, NME2, NT5C1A, PDHB, PLAAT2, SIRT6, SMYD1, SPHK1, ST6GALNAC2, UGT1A10, UXS1
Column: 432_2024_5731_MOESM2_ESM.xlsx-Supplementary_Table_S1-Unnamed_38

Genes (37): ADH1A, ADH6, AGXT2, ALDH9A1, ALDOB, ARG1, CYP26B1, CYP2E1, CYP3A5, DARS2, DCXR, DGKH, DLAT, G6PC1, GALNT15, GANAB, GCK, GLS2, GSTP1, GSTT2B, INPPL1, LDHC, LPCAT4, MGAT4A, NDUFA12, NME4, NT5C1B, PIPOX, PLPP5, SI, SIRT7, SPHK2, ST6GALNAC3, SUV39H1, TBXAS1, TYMP, UGT1A8
Column: 432_2024_5731_MOESM2_ESM.xlsx-Supplementary_Table_S1-Unnamed_39

Genes (36): ADH1B, AOX1, CYP26C1, CYP2F1, CYP3A7, DGKG, DLD, DPYD, ENPP6, G6PC2, GALNT18, GCLC, GLS, GSTK1, GSTP1, LDHD, MAN1B1, MGAT4B, NADK, NARS2, NDUFA13, NME1, NT5C, OAT, PGM1, PIK3C2G, PLPP4, PTGDS, SARDH, SGPL1, SORD, ST6GALNAC4, SUV39H2, TPI1, TPO, UGT1A5
Column: 432_2024_5731_MOESM2_ESM.xlsx-Supplementary_Table_S1-Unnamed_40

Genes (36): ACSF3, ADH1C, AOX1, ASMT, B3GNT3, CPS1, CYP1A1, CYP2S1, CYP3A7-CYP3A51P, DGKQ, DGKZ, DHDH, DPYS, EHMT2, ENPP2, G6PC3, GALNTL5, GCLM, GLO1, GNMT, GSTK1, HPGDS, LDHAL6A, MAN1A2, MGAT4D, NADK2, NARS1, NDUFB1, NME3, NT5M, PGM2, PIK3C2A, PYCR3, TKFC, UGCG, UGT2B15
Column: 432_2024_5731_MOESM2_ESM.xlsx-Supplementary_Table_S1-Unnamed_41

Genes (36): AANAT, ABAT, ADH7, AKR1C1, AKR1C3, B3GNT6, B4GALT1, CBS, CYP1A2, CYP2E1, DGKD, DGKK, EHMT1, FAHD1, FGGY, GALNT10, GARS1, GBA1, GDPD3, GFPT2, GSS, HAGH, HPGDS, LANCL1, LDHAL6B, MAN1C1, NDUFB2, NME1-NME2, NNT, NT5C1B-RDH14, PGM2L1, PIK3C2B, PYCR2, UGP2, UGT1A7, UPB1
Column: 432_2024_5731_MOESM2_ESM.xlsx-Supplementary_Table_S1-Unnamed_42

Genes (35): ADH1A, ADH4, AGXT2, AK9, B4GALT2, B4GALT5, CBS, CDO1, CHPT1, CRPPA, CYP1A1, CYP2A6, CYP3A4, DGKI, DHDH, GALNT2, GBA2, GDPD1, GFPT1, GPI, GRHPR, INPP4A, LDHA, MAN1A1, MIF, NAT8, NDUFB3, NNMT, NT5DC4, PTGIS, PYCR1, SETDB1, TARS2, UGDH, UGT2B4
Column: 432_2024_5731_MOESM2_ESM.xlsx-Supplementary_Table_S1-Unnamed_43

Genes (31): ADH1B, ADH5, ALOX5, AOX1, B4GALT3, B4GALT6, CEPT1, CTH, CYP1A2, CYP1B1, CYP2A13, CYP2A7, DGKA, ENTPD3, GALK1, GALNT3, GOT1, GSR, INPP4B, LDHB, MCCC1, ME2, MGAT1, NDUFB4, NT5E, PPAT, PRODH, SETDB2, TARS1, TMEM86B, UGT2A2
Column: 432_2024_5731_MOESM2_ESM.xlsx-Supplementary_Table_S1-Unnamed_44

Genes (28): ADH1C, ADH6, ALDH4A1, B4GALT5, CYP19A1, CYP1B1, CYP2B6, CYP2D6, DGKE, ENTPD8, GALNT1, GALT, GOT1L1, GUSB, IDH1, LDHC, LTA4H, MAN2A1, MCCC2, ME3, NDUFB5, PIKFYVE, PLD1, PRDM2, SDS, ST3GAL3, TARS3, UPP2
Column: 432_2024_5731_MOESM2_ESM.xlsx-Supplementary_Table_S1-Unnamed_45

Genes (27): ADH1A, ADH7, ALDH18A1, ALDH2, AUH, B4GALNT3, CYP2C8, CYP7A1, DGKB, ENTPD1, EZH1, FIG4, GALE, GALNT6, GLB1, GOT2, HCCS, IDH2, INMT, MAN2A2, ME1, NDUFB6, PLD2, PTGR3, SARS2, SDSL, UPP1
Column: 432_2024_5731_MOESM2_ESM.xlsx-Supplementary_Table_S1-Unnamed_46

Genes (29): ADH1B, ADH4, ALDH3A2, B4GALNT4, CANT1, CP, CYP2C9, CYP2D7, DGKH, EZH2, GALNT4, GPI, HMGCL, HSD17B11, IL4I1, LAP3, MGAT2, MPST, NDUFB7, NT5C3A, PC, PGD, PIP4K2C, PLD3, PTGR2, SARS1, SRR, UCK1, UGT8
Column: 432_2024_5731_MOESM2_ESM.xlsx-Supplementary_Table_S1-Unnamed_47

Genes (28): ADH1C, ADH5, ALDH1B1, AOC1, CHST8, CYP2C18, CYP2D6, DGKG, ENTPD4, FUT8, G6PD, GALC, GALNT9, HEPH, HMGCLL1, MDH1, MPI, NDUFB8, NT5C3B, P4HA2, PIP4K2A, PLD4, PSTK, PTGR1, SETMAR, TST, UCK2, UGT2A1
Column: 432_2024_5731_MOESM2_ESM.xlsx-Supplementary_Table_S1-Unnamed_48

Genes (29): ADH6, ADH7, ALDH7A1, B4GALT1, CAT, CDA, CHST9, CYP2S1, CYP4F2, DGKQ, ENTPD5, GAL3ST1, GALNT7, HEPHL1, HSD11B1, LCAT, LDHAL6A, MDH2, NDUFB9, NSD1, OXCT1, P4HA3, PIP4K2B, PMM2, SEPSECS, TXNDC12, UCKL1, UGT2A3, UGT8
Column: 432_2024_5731_MOESM2_ESM.xlsx-Supplementary_Table_S1-Unnamed_49

Genes (27): ADH4, ALDH3B1, ALDH9A1, ARSA, B4GALT2, CARS1, CYP3A4, CYP4F3, DGKK, ENTPD6, FH, FXN, GAL3ST1, GALNT8, GPX4, HSD11B1L, LDHAL6B, NDUFB10, NSD2, OXCT2, P4HA1, PLA2G10, PLCB1, PMM1, RRM1, TK2, UGT2B17
Column: 432_2024_5731_MOESM2_ESM.xlsx-Supplementary_Table_S1-Unnamed_50

Genes (25): AACS, ADH5, ALDH3B2, B4GALT3, CARS2, CBR1, CYP3A5, DGAT1, GMPPB, GPX6, LDHA, LPCAT2, LTC4S, NDUFB11, NEU1, NSD3, NUDT16, PCK1, PLA2G2D, PLCB2, POC1B-GALNT4, PRODH2, RRM2B, TK1, UGT2B11
Column: 432_2024_5731_MOESM2_ESM.xlsx-Supplementary_Table_S1-Unnamed_51

Genes (25): ACAT2, ADH6, ALDH3A1, C1GALT1, CBR3, CYP3A7, DGAT2, GGT1, GMPPA, GOT1, GPX7, ITPA, LDHB, LPCAT1, MARS1, NDUFC1, NEU3, PCK2, PLA2G2E, PLCB3, RRM2, SETD2, ST6GAL1, UGT2B28, UMPS
Column: 432_2024_5731_MOESM2_ESM.xlsx-Supplementary_Table_S1-Unnamed_52

Genes (25): ACAT1, ACAT2, AKR1A1, C1GALT1C1, CMPK1, CYP3A7-CYP3A51P, DCTPP1, DOT1L, GGT5, GMDS, GOT1L1, GPX2, LDHC, MAOB, MARS2, MOGAT3, NDUFC2, NEU4, PAFAH1B1, PLA2G3, PLCB4, ST6GAL2, UGT1A6, UGT2A1, XDH
Column: 432_2024_5731_MOESM2_ESM.xlsx-Supplementary_Table_S1-Unnamed_53

Genes (25): ACAT1, ALDH2, C1GALT1C1L, CEL, CYP2W1, GFUS, GOT2, GPX3, GPX4, HDDC2, HMGCS1, KMT5A, MAOA, MDH1, MGAT3, MTFMT, NDUFC2-KCTD14, NEU2, NUDT2, PAFAH1B2, PLA2G2F, PLCD1, RRM1, UGT1A4, UGT2A3
Column: 432_2024_5731_MOESM2_ESM.xlsx-Supplementary_Table_S1-Unnamed_54

Genes (23): ALDH3A2, AOX1, CYP2E1, DCK, FCSK, GLA, GMPS, GPX1, HMGCS2, HOGA1, MDH2, MGAT4A, PAFAH1B3, PLA2G12A, PLCD3, PNPLA2, PRDM6, RRM2B, SDHA, UGT1A1, UGT2A1, UGT2B17, VARS2
Column: 432_2024_5731_MOESM2_ESM.xlsx-Supplementary_Table_S1-Unnamed_55

Genes (22): ALDH1B1, B4GALNT1, CYP2J2, DAO, DCTD, FPGT, GMPR, GPX5, KMT5C, MGAT4B, PLA2G12B, PLA2G7, PLCD4, PNPLA3, RRM2, SDHB, SDS, UGT1A3, UGT2A1, UGT2A3, UGT2B11, VARS1
Column: 432_2024_5731_MOESM2_ESM.xlsx-Supplementary_Table_S1-Unnamed_56

Genes (21): ALDH7A1, CYP2U1, DTYMK, GMPR2, GPX8, HEXA, KMT5B, L3HYPDH, LARS1, MGAT4D, NME6, PAFAH2, PLA2G1B, PLCE1, PNLIP, SDHC, SDSL, UGT2A3, UGT2B10, UGT2B17, UGT2B28
Column: 432_2024_5731_MOESM2_ESM.xlsx-Supplementary_Table_S1-Unnamed_57

Genes (19): ALDH9A1, CYP2C19, DUT, GDA, HEXB, LARS2, MECOM, MGAT5, NME7, PHGDH, PLA2G5, PLCG1, PNLIPRP1, PRDX6, SDHD, UGT1A6, UGT1A9, UGT2B11, UGT2B17
Column: 432_2024_5731_MOESM2_ESM.xlsx-Supplementary_Table_S1-Unnamed_58

Genes (19): ALDH3B1, CYP4F8, GUK1, IARS1, MGAT5B, NME2, ODC1, PLA2G2A, PLCG2, PNLIPRP2, PRDM16, PSAP, PSAT1, TYMP, UGT1A4, UGT2B11, UGT2B28, UGT2B7, UQCRFS1
Column: 432_2024_5731_MOESM2_ESM.xlsx-Supplementary_Table_S1-Unnamed_59

Genes (18): ALDH3B2, ALOX12, IARS2, MGAT4C, MT-CYB, NME4, PLA2G2C, PLCZ1, PNLIPRP3, PSAPL1, RRM1, SRM, TK2, TMLHE, UGT1A1, UGT1A10, UGT1A6, UGT2B28
Column: 432_2024_5731_MOESM2_ESM.xlsx-Supplementary_Table_S1-Unnamed_60

Genes (16): ALDH2, ALDH3A1, ALOXE3, CYC1, KARS1, LIPC, NME1, PLA2G4E, PLCH1, RRM2B, SMS, TK1, UGT1A3, UGT1A4, UGT1A6, UGT1A8
Column: 432_2024_5731_MOESM2_ESM.xlsx-Supplementary_Table_S1-Unnamed_61

Genes (16): ACSS1, ALDH3A2, ALOX12B, LIPF, NME3, PLA2G4A, PLCH2, RARS2, RRM1, RRM2, TYMS, UGT1A1, UGT1A4, UGT1A5, UGT2B10, UQCRC1
Column: 432_2024_5731_MOESM2_ESM.xlsx-Supplementary_Table_S1-Unnamed_62

Genes (16): ACSS2, ALDH1B1, ALOX15B, DPYD, HDDC2, IMPA2, JMJD7-PLA2G4B, LIPG, NME1-NME2, RARS1, RRM2B, UGT1A1, UGT1A3, UGT1A9, UGT2B15, UQCRC2
Column: 432_2024_5731_MOESM2_ESM.xlsx-Supplementary_Table_S1-Unnamed_63

Genes (16): ALDH9A1, CYP2B6, DGUOK, DPYS, DUT, GALM, IMPA1, LPL, PARS2, PLA2G4B, RRM2, UGT1A3, UGT1A7, UGT2B10, UGT2B7, UQCRH
Column: 432_2024_5731_MOESM2_ESM.xlsx-Supplementary_Table_S1-Unnamed_64

Genes (15): AGK, BBOX1, CDIPT, CYP2C8, DCK, HARS1, MPO, PGM1, PLA2G4C, UGT1A10, UGT1A9, UGT2B10, UGT2B4, UPB1, UQCRHL
Column: 432_2024_5731_MOESM2_ESM.xlsx-Supplementary_Table_S1-Unnamed_65

Genes (14): CYP2C9, HARS2, HDDC3, ISYNA1, MGLL, NAT2, PGM2, PLA2G4D, PLOD1, UGT1A8, UGT1A9, UGT2A2, UGT2B7, UQCRB
Column: 432_2024_5731_MOESM2_ESM.xlsx-Supplementary_Table_S1-Unnamed_66

Genes (14): ABHD16A, COMT, EPHX2, FARSA, G6PC1, INPP1, NAT1, PLA2G4F, PLOD2, PRUNE1, UGT1A10, UGT1A5, UGT2B7, UQCRQ
Column: 432_2024_5731_MOESM2_ESM.xlsx-Supplementary_Table_S1-Unnamed_67

Genes (14): ADCY1, ALOX15, CYP2E1, FARS2, G6PC2, INPP5A, LRTOMT, MOGAT1, PLA2G6, PLOD3, UGT1A10, UGT1A8, UGT2B15, UQCR10
Column: 432_2024_5731_MOESM2_ESM.xlsx-Supplementary_Table_S1-Unnamed_68

Genes (13): ADCY2, COLGALT1, FARSB, G6PC3, GSTA5, HSD17B3, INPP5K, MOGAT2, PLB1, UGT1A5, UGT1A7, UGT1A8, UQCR11
Column: 432_2024_5731_MOESM2_ESM.xlsx-Supplementary_Table_S1-Unnamed_69

Genes (12): ADCY3, ADPGK, COLGALT2, COX10, GLA, GSTA2, INPP5J, PLAAT3, UGT1A5, UGT2B15, UGT2B4, YARS1
Column: 432_2024_5731_MOESM2_ESM.xlsx-Supplementary_Table_S1-Unnamed_70

Genes (10): ADCY4, BPGM, GSTA4, MINPP1, MT-CO3, PLAAT2, UGT1A7, UGT2A2, UGT2B15, YARS2
Column: 432_2024_5731_MOESM2_ESM.xlsx-Supplementary_Table_S1-Unnamed_71

Genes (10): ADCY5, CYP3A5, GSTO2, ITPKB, LPCAT2, MINPP1, MT-CO1, UGT1A7, UGT2B4, WARS2
Column: 432_2024_5731_MOESM2_ESM.xlsx-Supplementary_Table_S1-Unnamed_72

Genes (10): ADCY6, AKR7A2, GSTM4, ITPKA, LPCAT1, MT-CO2, PCK1, UGT2A2, UGT2B4, WARS1
Column: 432_2024_5731_MOESM2_ESM.xlsx-Supplementary_Table_S1-Unnamed_73

Genes (9): ADCY7, AKR7A3, COX4I2, GSTT2, ITPKC, LPCAT4, PCK2, RETSAT, UGT2A2
Column: 432_2024_5731_MOESM2_ESM.xlsx-Supplementary_Table_S1-Unnamed_74

Genes (8): ADCY8, AKR7L, COX4I1, CYP1A2, CYP27C1, GSTT1, ITPK1, LPCAT3
Column: 432_2024_5731_MOESM2_ESM.xlsx-Supplementary_Table_S1-Unnamed_75

Genes (7): ADCY9, ALDH3B1, COX5A, CYP2E1, GSTM3, IPMK, LYPLA1
Column: 432_2024_5731_MOESM2_ESM.xlsx-Supplementary_Table_S1-Unnamed_76

Genes (7): ADCY10, ALDH3B2, COX5B, CYP2C8, IPPK, MGST1, PLA2G15
Column: 432_2024_5731_MOESM2_ESM.xlsx-Supplementary_Table_S1-Unnamed_77

Genes (7): ALDH3A1, COX6A1, CYP2A6, GUCY1A2, LYPLA2, MGST3, MIOX
Column: 432_2024_5731_MOESM2_ESM.xlsx-Supplementary_Table_S1-Unnamed_78

Genes (7): ADH1A, ALDH6A1, COX6A2, CYP2A7, GSTM1, GUCY1A1, PNPLA6
Column: 432_2024_5731_MOESM2_ESM.xlsx-Supplementary_Table_S1-Unnamed_79

Genes (7): ADH1B, COX6B1, GSTM5, GUCY1B1, PNPLA7, TPI1, VTN
Column: 432_2024_5731_MOESM2_ESM.xlsx-Supplementary_Table_S1-Unnamed_80

Genes (5): ADH1C, COX6B2, GPCPD1, GUCY2C, MGST2
Column: 432_2024_5731_MOESM2_ESM.xlsx-Supplementary_Table_S1-Unnamed_81

Genes (5): ADH7, CHAT, COX6C, GSTA1, GUCY2D
Column: 432_2024_5731_MOESM2_ESM.xlsx-Supplementary_Table_S1-Unnamed_82

Genes (5): ACHE, ADH4, COX7A1, GSTM2, GUCY2F
Column: 432_2024_5731_MOESM2_ESM.xlsx-Supplementary_Table_S1-Unnamed_83

Genes (5): ADH5, CHKA, COX7A2, GSTA3, NPR1
Column: 432_2024_5731_MOESM2_ESM.xlsx-Supplementary_Table_S1-Unnamed_84

Genes (5): ADH6, CHKB, COX7A2L, GSTO1, NPR2
Column: 432_2024_5731_MOESM2_ESM.xlsx-Supplementary_Table_S1-Unnamed_85

Genes (10): CXCL16, FGF5, GAS6, IL10, MDK, MIF, NRG1, PSAP, SPP1, WNT5A
Column: 432_2024_5731_MOESM3_ESM.xlsx-Supplementary_Table_S2-Unnamed_2

Genes (11): AXL, CD44, CXCR6, ERBB3, FGFR2, FZD2, FZD3, FZD4, GPR37L1, MCAM, NUCLEOLIN
Column: 432_2024_5731_MOESM3_ESM.xlsx-Supplementary_Table_S2-Unnamed_3

Paper: PMC11021263
